Paper: PMC8131604
Gene lists read by software from the paper's tables and supplementary files (Rummagene). Names were converted to human gene symbols, whatever the organism studied; row order is not kept.

Column: 41698_2021_Article_180.nxml--Gene
Caption: we compared the recurrently mutated genes between our EPCs and luminal A IDC-NSTs (Table **2**)  Comparison the molecular features between EPCs and luminal A IDC-NSTsMutation load (mutations/Mb)PI3K-AKT-mTOR pathwayAKT1ULK1MAP3K1MAP2K4PIK3R1RHOAPTENChromatin ModificationGATA3CTCFKMT2CCGC genesCBFBATMTP53Other recurrent mutated genesRYR3NAALADL2TMED8ABCB8
Genes (5): ERCC5, PALB2, SLX4, ATM, RAD54B

Column: 41698_2021_Article_180.nxml--Unnamed_0
Genes (17): GATA3, KMT2C, ATM, MAP2K4, RHOA, PTEN, CTCF, CBFB, PIK3R1, TMED8, ULK1, TP53, MAP3K1, NAALADL2, ABCB8, AKT1, RYR3

Column: 41698_2021_180_MOESM4_ESM.xlsx-Sheet1-Supplementary_Data_3_Somatic_mutations_detected_by_targeted_sequencing_in_41_EPCs
Caption: used for the additional 15 patients. The mean coverage of the targeted genes was 11**3**  Supplementary Data 3
Genes (106): DEPDC1B, TMEM86B, OR5W2, RPL10, NAP1L2, NAT2, TFAP2B, NCAN, HERC1, MYH8, NCOR1, MYO1D, NAALADL2, NRG1, NCOR2, MYOM3, CBFB, SLIRP, SAMD4A, DNAJC1, MAGEC1, PRKG1, PSD2, HMCN1, APOA4, CTNNA2, NR3C1, SVEP1, CACNA1E, U2AF1, DMXL1, ATM, TMED8, PRKCZ, CCDC33, KIF1C, PCDHA5, KAT2A, DOP1B, SLC8A2, PLD2, CLTC, DNAH1, NLRP3, GTF3C2, TECTA, CTPS2, RPL10L, ABCB8, RYR3, MSI2, CSMD3, ROBO2, MAST2, ULK1, BMAL2, GRID2, PPEF2, ATP13A1, ZBED1, MYH4, OMD, CUX1, ITGA8, ARMCX6, PRKCA, ELAVL3, DGKG, ANKRD53, TCF21, LAMA5, JAK2, TBX1, ITGB4, HECTD1, UNC80, AGAP5, MAP2K4, SEC14L5, CNTN4, PLEKHG5, SDC4, CD84, USP26, SCAF4, RASA3, FER1L5, DNPEP, SP1, PTH1R, PPP2R1B, MTSS1, BCORL1, CDKN1B, BCL6, NFKBIE, PTPN12, NOTCH1, TUBA3C, DRP2, RHOA, MAP3K1, AKAP9, ZNF608, PXDNL, CXCR6

Column: 41698_2021_180_MOESM3_ESM.xlsx-Sheet1-Supplementary_Data_2_Somatic_mutations_detected_by_whole-exome_sequencing_in_26_EPCs
Caption: The somatic mutations were listed in Supplementary Data **2**  Supplementary Data 2
Genes (736): NCAM1, SP1, MAP3K20, PYHIN1, MAGEC1, RUNX1T1, DNAI7, NBEA, FAM171A1, IL22RA2, IKZF2, RBMS3, PIK3R1, PRPH, BCL11A, AMIGO3, TOE1, ARMCX4, GRIP1, MEGF10, NBPF10, GAPT, RHPN1, TLR5, IL1B, SLC27A6, TRIM65, SCUBE3, DSG3, LCN8, LMBRD2, CIMAP1D, PLEKHA6, SLC22A31, ATG9A, RNF152, GTF3C2, ROBO2, CCHCR1, PREX2, MIGA1, GPRC5B, ABCB8, CABP5, RASA3, ESYT1, PDE8A, ZBED1, SPEN, NAT2, SLC12A2, CCDC33, FOXE1, NRTN, IGFN1, OR2L5, AHCTF1, SPATA31H1, CLEC1A, CDH18, PRDM13, RFX6, ATAD2B, KIF25, MUC16, SCAF4, MAP2K4, MUC2, DNAH9, ZNF784, DNPEP, SLC10A5, NCOR1, ZNF148, AGAP5, MUC13, TRAF1, UNC50, ZNF565, MYO1D, ITPKB, LAMC2, DGKB, PLG, EIF2B5, AKAP17A, SIRPG, CTNNA2, DCK, NYAP1, NFATC2IP, THAP11, RNF126, SETD2, ATP2B3, HRCT1, TRIM33, SSRP1, VSX2, ZSWIM9, ABCC5, SETD1B, DNAJC18, HPS4, AGAP4, ZFP28, ZNF608, SLC6A13, DCHS2, XIAP, PRB2, PGAP1, ERMARD, BMS1, CLEC14A, ABCC4, ATP13A1, TDRD9, TUBGCP6, TUBA1A, MSL1, TSPYL2, PXDN, NOL9, MRPL16, PIKFYVE, AASDH, MYT1, ADAMTS16, CTSO, OSR2, ITGB4, AJAP1, PALB2, AHNAK2, SFXN4, SERTM1, LHX3, FMO1, SEC14L5, SLC8A2, KAT2A, PCDH15, RPRD2, HMCN1, FH, CEP128, TMEM126B, RAB44, TSHB, ADNP2, CILP2, RCOR1, RPL10A, OR5W2, RUSC2, TAS2R42, SPRTN, H2AC6, HPX, PRPF8, SPDL1, ZPR1, HNRNPCL2, MCM5, KIF18B, ESR1, HDAC7, CACNA1E, CHD9, MBOAT1, ZNF536, PRKG1, KDM4C, CENPB, RPP25L, NFKBIE, PRXL2B, SFTPA2, CDK15, FAM234B, PIGV, TBC1D13, GABRA1, ZNRF3, LRRC31, DNAH5, TNXB, PPP1R10, PCDHA5, AP5Z1, PLA2G4E, HBEGF, CEP20, CAMSAP3, PCDHB3, SLIRP, EPSTI1, TUBA3D, PRKCZ, ARID1A, MAP10, GOLGA8J, TBC1D3F, LMX1A, CFAP20DC, PCDHA9, CHD4, ERCC5, ZDHHC18, LILRB3, CAND2, BUD13, PCDHB14, MERTK, PTPRH, MPRIP, ZMYM4, AHNAK, GOLGA6L1, PTPN12, LAMC1, BRD4, MAST2, UTS2B, NBPF15, RHOA, LRRC37A2, RRH, HYDIN, WDR17, SLC19A3, OR4D5, WSCD1, PRAMEF6, CSDE1, PLPPR3, REV3L, OR2J2, SHISA5, NXF3, LDB2, AKT1, GCFC2, KLF4, PPEF2, PPWD1, PRR35, CNTN4, PP2D1, MEIOC, RASSF7, EME1, FER1L5, ZNF821, NTRK3, BICRA, POC5, TMEM18, PLA2G4D, KLHDC2, PPFIA2, TMPRSS15, GTF3C4, RYR3, TROAP, OR2T33, SEC23B, CCT6A, ARHGEF38, SLCO1A2, SCN10A, MPHOSPH9, EPG5, FRMD3, DMXL1, KDM5B, MUC21, SCN7A, MDN1, ELAVL3, WDR24, FPR2, TTC3, PIWIL2, MEP1B, CITED4, HOOK1, RPRD1B, TCF21, PLD2, CCAR2, DLGAP4, NR3C1, MUC12, RBM10, PTPRZ1, DDX53, ECM2, GATA3, OR52E4, HIVEP3, BSN, CNGA2, EIF3B, GPR52, POU5F2, SALL3, RTL4, MED4, KRT5, BARX2, NSUN3, U2AF1, TENT5D, CD163L1, DMRTA2, NEURL2, NYNRIN, SYNE1, SLC6A15, LRBA, CPNE2, DLEU7, DOP1B, CCDC27, ACSS3, MCHR2, SLC25A52, FMO2, GOLGA1, CFAP206, SPATA31D1, DRP2, KMT2C, MAOB, ELFN2, SUPT4H1, SGCD, INO80, DNAJB1, ENTPD1, CNTN6, LMOD1, RPL10L, KIF1C, CFAP69, TBC1D32, PDS5B, HLA-B, TENM2, SH3BGRL, TOMM70, METTL13, EGFR, CLN5, RIPK1, BCL6, AKAP9, CDRT15, PLEKHD1, PLEC, AGFG2, INAVA, OMD, MYOM3, MUC4, SPTB, PARP4, NAT14, CALU, KDM5A, DENND2C, ARMCX6, PTPRD, ITLN2, PRG4, OSCAR, FAM186A, IMPDH1, QSER1, SYCP1, MAML3, EDNRB, TOM1L1, PRKD1, LPA, PSD2, AQP2, SLC5A2, SMCR8, TOGARAM1, PPARGC1B, POM121C, MYB, RPS6KC1, NLRP3, PRB3, MTMR11, ALDH1A2, DDX59, LIPE, PIM2, GATC, LRRC37B, DPH7, OGFR, TNPO3, PTN, PRAMEF1, STAT3, USP26, RILPL1, BMAL2, CAPRIN2, MAP3K1, CTCF, ATRNL1, PLIN2, TMEM131L, FLG, TSNARE1, CENPF, SSC5D, PRB4, RAB11FIP1, ZIM2, MEFV, CLTCL1, KCTD5, NOBOX, KMT5A, HERC2, RNF40, FCGBP, ANKRD50, CNTNAP1, COL4A4, ULK1, CINP, MORN1, CCDC74A, UGDH, SF3B4, ITGA8, RERE, NBPF8, MACO1, ITPR3, CBFA2T2, FOXB2, SASH1, ZNF707, HHIPL1, ZNF717, CRY2, PCDHB7, RAP2C, LAD1, MSI2, TRRAP, EXPH5, NXF1, UBR4, OR8I2, SULT2B1, ATXN2L, GOLGA2, HNF4A, CACNA1G, CYP2A7, DNAJC1, ATP10B, UGT2B28, DYNC2H1, RC3H2, NOTCH2, FAAH2, CASQ1, DIPK2A, TRDN, RASIP1, PARS2, MYO7B, ULK2, CXCR6, TIMM22, CEP104, PPP2R1B, NGEF, BCORL1, GALNT11, PEX19, TMEM86B, TRIM77, TMED8, KCNV1, FLOT2, ESPNL, PLEKHG5, DCST2, C10orf71, SPC25, APOA1, PKHD1L1, CLTC, SPATA6, C8B, LYST, ZNF8, SH3GL2, KY, GRM1, ZNF676, SERPINB12, TECTA, HECTD1, MYL9, CAPS2, TBC1D9, LRTM3, VPS37B, BRWD1, AMER1, WNK4, ZNF224, PAFAH1B3, ESPL1, STAG2, SMG6, UNC80, TBX1, DOK4, ZC3HAV1, NCAN, SLC30A8, CLDN12, PXDNL, ITGAX, NPHS1, KIF24, TCF4, CSMD3, MYH4, BDKRB2, ANKRD53, RPL10, SLC4A2, CREB3L3, PHKA2, ANKRD34C, DDX27, SCN5A, KLHL35, TBC1D16, BHLHE23, CSTF2, LRRC37A, SNAPC4, SCN1A, TEKT2, TBX3, ZNF506, NRG1, DNAH2, CNTLN, NOTCH1, ABCC9, ZNHIT2, NAALADL2, AACS, SI, COP1, ZNF48, PAPPA, LAMA2, NCR2, MINAR1, ZNF804B, CD47, APOA4, GTSE1, DDX11, GSPT2, GNB4, FAT4, KCNK18, C3, DNAH1, PPME1, TSHZ3, CHCT1, PTPRE, HIPK1, VILL, DALRD3, HOXB7, TLCD5, HACL1, ZNF366, PTH1R, NPY1R, MBTPS2, ZFPM1, ARMC5, CADPS, SYNDIG1L, POMT1, ZC2HC1A, SAMD4A, SEC11A, MAP3K10, ZNF573, SLX1A, RARB, BUB1B, TMED4, EIF4A1, PTBP1, ATM, GRID2, THRAP3, HERC1, ZXDA, PIK3CA, POLR2J3, COCH, CROCC, FMN2, SPICE1, PCSK1, JAK2, KRT6A, SACK1H, MYO7A, MANEAL, MYH8, DGKG, CDC25C, SVEP1, EIF2AK4, TBC1D3G, SVIL, PPID, CNTNAP5, NLRP14, MTSS1, ZNF567, SETD5, NOS1, IL31RA, SLC5A4, AMBRA1, GSDME, NBPF12, SDC4, CDCA7L, STX8, PCCA, GOLGA8K, TTN, FOXD4L1, ASH1L, TUBA3C, VANGL2, MOCS3, RORC, ANK1, MTHFR, DMAC1, PRKCA, AGER, CPAMD8, NFX1, NARS2, SBSN, EPHX2, NAP1L2, LAMA5, CUX1, CDKN1B, APOBEC3A_B, POMGNT1, ZNF649, CACNG8, CCDC3, BHLHE41, CABIN1, CABP1, GPC1, DEPDC1B, OBSCN, FAT1, ANKS1B, ZFP30, LNX1, VAX2, MACF1, PKN1, RASL11A, TFAP2B, KLHL33, IKBKB, SMG1, KIT, CDKAL1, POTEH, MARK4, WASHC5, CTPS2, POLE2, USP27X, EPRS1, BORCS5, HCCS, EPB41L4B, DNAJC10, VCL, LDB3, NCOR2, TRIM22, DCDC1, HOXD10, FREM3, NRP1, LCE6A, CACNB4, RAB3B, CD84, HDAC5, ACE2, TGM2, CBFB, DNAH3, CBR1, SPRR3
